Paper: PMC10656488
Gene lists read by software from the paper's tables and supplementary files (Rummagene). Names were converted to human gene symbols, whatever the organism studied; row order is not kept.

Column: 41467_2023_43283_MOESM3_ESM.xlsx-Sheet1-siRNA_library_for_screening_IFN-γ-independent_regulatory_genes_of_polarization
Caption: in the IFN-γ-independent proinflammatory activation of macrophages, we carried out high-content screening (HCS) of **1**  Supplementary Data 1
Genes (1205): A2M ABCC4 ACKR1 ACKR2 ACKR3 ACKR4 ACO1 ACTA1 ACTG1 ACVR1B ACVR1C ACVR2A ACVR2B ACVRL1 ADA2 ADAR ADCYAP1R1 ADIPOQ ADIPOR1 ADIPOR2 ADM ADM2 ADRB1 ADRB2 ADRM1 AEN AGER AGRP AGT AGTR1 AGTR2 AHNAK AIMP1 AKT1 AKT2 AKT3 ALB AMBN AMELX AMH AMHR2 ANGPT1 ANGPT4 ANGPTL1 ANGPTL2 ANGPTL3 ANGPTL4 ANGPTL5 ANGPTL6 ANGPTL7 ANOS1 ANXA6 AP3B1 APLN APLNR APOBEC3A APOBEC3C APOBEC3F APOBEC3G APOBEC3H APOD APOH APOM AQP9 AR ARAF AREG ARG2 ARRB1 ARTN AVP AVPR1A AVPR1B AVPR2 AZGP1 AZU1 B2M BACH2 BCL10 BCL3 BDNF BECN1 BID BIRC5 BLNK BMP1 BMP10 BMP15 BMP2 BMP3 BMP4 BMP5 BMP6 BMP7 BMP8A BMP8B BMPR1A BMPR1B BMPR2 BPHL BPI BPIFA1 BPIFA2 BPIFA3 BPIFB1 BPIFB2 BPIFB3 BPIFB4 BPIFB6 BPIFC BRAF BRD8 BST2 BTC BTK C3 C3AR1 C5 C5AR1 C5AR2 C8G CACYBP CALCA CALCB CALCR CALCRL CALR CAMP CANX CARD11 CASP3 CAT CBL CBLB CBLC CCK CCN1 CCN2 CCN3 CCR1 CCR10 CCR3 CCR4 CCR5 CCR6 CCR7 CCR8 CCR9 CCRL2 CD14 CD19 CD209 CD22 CD244 CD247 CD28 CD320 CD3D CD3E CD3G CD40 CD40LG CD48 CD70 CD72 CD79A CD79B CD81 CD86 CDC42 CDH1 CDK4 CDNF CELA1 CER1 CETP CGA CGB1 CGB2 CGB3 CGB5 CGB7 CGB8 CHGA CHGB CHIT1 CHP1 CHP2 CHUK CIITA CKLF CLCF1 CLDN4 CLEC11A CLEC4M CMA1 CMKLR1 CMTM1 CMTM2 CMTM3 CMTM4 CMTM5 CMTM6 CMTM7 CMTM8 CNTF CNTFR COLEC10 COLEC12 CORT CR2 CRABP1 CRABP2 CREB1 CRH CRHR1 CRHR2 CRIM1 CRIPTO CRIPTO3 CRLF1 CRLF2 CRLF3 CRP CSF1 CSF1R CSF2 CSF2RA CSF2RB CSF3 CSF3R CSH1 CSH2 CSHL1 CSK CSPG5 CSRP1 CST4 CTF1 CTLA4 CTSB CTSE CTSG CTSL CTSS CX3CR1 CXCR1 CXCR2 CXCR3 CXCR4 CXCR5 CXCR6 CYBB CYLD CYSLTR1 CYSLTR2 DAXX DCD DCK DDX17 DEFA1 DEFA1B DEFA3 DEFA4 DEFA5 DEFA6 DEFB1 DEFB103A DEFB103B DEFB104A DEFB104B DEFB105A DEFB105B DEFB106A DEFB106B DEFB107A DEFB107B DEFB108B DEFB110 DEFB112 DEFB113 DEFB114 DEFB115 DEFB116 DEFB118 DEFB119 DEFB121 DEFB123 DEFB124 DEFB125 DEFB126 DEFB127 DEFB128 DEFB129 DEFB130A DEFB130B DEFB131A DEFB131B DEFB132 DEFB134 DEFB135 DEFB136 DEFB4A DEFB4B DES DHX58 DKK1 DLL4 DMBT1 DUOX1 DUOX2 EBI3 ECD ECPAS EDN1 EDN2 EDN3 EDNRA EDNRB EED EGF EGFR EIF2AK2 ELANE ELAVL1 ELN ENDOU ENG EPGN EPO EPOR EPPIN ERAP1 ERAP2 EREG ESM1 ESR1 ESR2 ESRRA ESRRB ESRRG F2R F2RL1 FABP12 FABP2 FABP3 FABP4 FABP5 FABP6 FABP7 FABP9 FAM3B FAM3C FAM3D FAS FASLG FCER1G FCGR2B FCGR3A FCGR3B FCGRT FCN2 FGA FGF1 FGF10 FGF11 FGF12 FGF13 FGF14 FGF16 FGF17 FGF18 FGF19 FGF2 FGF20 FGF21 FGF22 FGF23 FGF3 FGF4 FGF5 FGF6 FGF7 FGF8 FGF9 FGFR1 FGFR2 FGFR3 FGFR4 FGFRL1 FGR FIGNL2 FLT1 FLT3 FLT3LG FLT4 FOS FPR1 FPR2 FSHB FSHR FURIN FYN GAL GALP GALR2 GALR3 GAST GBP2 GCG GCGR GDF1 GDF10 GDF11 GDF15 GDF2 GDF3 GDF5 GDF6 GDF7 GDF9 GDNF GFAP GH1 GH2 GHR GHRH GHRHR GHRL GHSR GIP GIPR GKN1 GLP1R GLP2R GMFB GMFG GNAI1 GNLY GNRH1 GNRH2 GNRHR GPER1 GPHA2 GPHB5 GPI GPR17 GPR32 GPR33 GRAP2 GRB2 GREM1 GREM2 GRK2 GRN GRP GSK3B GUCA2A GZMB HAMP HBEGF HCK HCST HDAC1 HDGF HDGFL3 HFE HGF HJV HMGB1 HMOX1 HNF4A HNF4G HRAS HRG HSP90AA1 HSP90AB1 HSPA1A HSPA1B HSPA1L HSPA2 HSPA4 HSPA5 HSPA6 HSPA8 HTN1 HTN3 HTR1A HTR3A HTR3B HTR3C HTR3D HTR3E IAPP ICAM1 ICAM2 ICOS IDO1 IFI30 IFIH1 IFITM1 IFNAR1 IFNAR2 IFNB1 IFNE IFNGR1 IFNGR2 IFNK IFNL2 IFNLR1 IFNW1 IGF1 IGF1R IGF2 IGF2R IKBKB IKBKE IKBKG IL10RA IL10RB IL11RA IL12B IL12RB1 IL12RB2 IL13RA1 IL13RA2 IL15RA IL17RA IL17RB IL17RC IL17RD IL17RE IL18R1 IL18RAP IL1R1 IL1R2 IL1RAP IL20RA IL20RB IL21R IL22 IL22RA1 IL22RA2 IL23R IL27 IL27RA IL2RA IL2RB IL2RG IL31RA IL33R IL36R IL3RA IL4R IL5RA IL6 IL6R IL7R IL9R ILK INHA INHBA INHBB INHBC INHBE INPP5D INS INS-IGF2 INSL3 INSL4 INSL5 INSL6 INSR IREB2 IRF1 IRF3 IRF5 IRF7 IRF9 ISG15 ISG20 ISG20L2 ITGAL ITGAV ITGB2 ITK JAG1 JAG2 JAK1 JAK2 JUN JUND KCNH2 KDR KIR2DL5A KIR3DL3 KITLG KL KLKB1 KLRC4 KLRK1 KNG1 KRAS LACRT LALBA LANCL1 LAT LBP LCK LCN1 LCN10 LCN12 LCN15 LCN2 LCN6 LCN8 LCN9 LCNL1 LCP2 LEAP2 LECT2 LEFTY1 LEFTY2 LEP LEPR LGMN LGR4 LGR5 LGR6 LHB LHCGR LIF LIFR LILRB3 LIMS1 LMBR1 LMBR1L LPA LRP1 LRSAM1 LTA LTB LTB4R LTB4R2 LTBP1 LTBP2 LTBP3 LTBP4 LTBR LTF LYN LYZ MALT1 MANF MAP2K1 MAP2K2 MAP3K14 MAP3K8 MAPK1 MAPK14 MAPK3 MAPK8 MAPT MARCO MASP1 MASP2 MAVS MBL2 MC1R MC2R MC3R MC4R MCHR1 MCHR2 MDK MET MIA MICA MICB MIF MLN MLNR MMP12 MMP9 MPL MPO MR1 MSR1 MSTN MTNR1A MTNR1B MUC4 MUC5AC MX1 MX2 MYDGF NAMPT NCK1 NCK2 NCR1 NCR2 NCR3 NDP NDRG1 NEDD4 NENF NEO1 NFKB1 NFKBIA NFKBIB NFKBIE NFKBIZ NFYA NFYB NFYC NGF NGFR NLRX1 NMB NMBR NOD1 NOD2 NODAL NOS1 NOS2 NOX1 NOX3 NOX4 NOX5 NPFF NPPA NPPB NPPC NPR1 NPR3 NPY NR0B1 NR0B2 NR1D1 NR1D2 NR1H2 NR1H3 NR1H4 NR1I2 NR1I3 NR2C1 NR2C2 NR2E1 NR2E3 NR2F1 NR2F2 NR2F6 NR3C1 NR3C2 NR4A1 NR4A2 NR4A3 NR5A1 NR5A2 NR6A1 NRAS NRG1 NRG2 NRG3 NRG4 NRP1 NRP2 NRTN NTF3 NTF4 NTS NUDT6 OAS1 OASL OBP2A OBP2B OGFR OGN OLR1 OPRD1 OPRK1 OPRL1 OPRM1 ORM1 ORM2 OSGIN1 OSM OSMR OSTN OXT OXTR PAEP PAK1 PAK2 PAK3 PAK4 PAK5 PAK6 PCSK1 PCSK2 PDCD1 PDF PDGFA PDGFB PDGFC PDGFD PDGFRA PDGFRB PDGFRL PDIA2 PDIA3 PDK1 PDYN PENK PF4 PF4V1 PGC PGF PGLYRP1 PGLYRP2 PGLYRP3 PGLYRP4 PGR PGRMC2 PI15 PI3 PIK3CA PIK3CB PIK3CD PIK3CG PIK3R1 PIK3R2 PIK3R3 PIK3R5 PLA2G2A PLAAT4 PLAU PLAUR PLCG1 PLCG2 PLSCR1 PLTP PLXNA1 PLXNA2 PLXNA3 PLXNA4 PLXNB1 PLXNB2 PLXNB3 PLXNC1 PLXND1 PMCH PML PMP2 PNOC POMC PPARA PPARD PPARG PPBP PPIA PPP3CA PPP3CB PPP3CC PPP3R1 PPP3R2 PPP4C PPY PRDX1 PRDX2 PRF1 PRKCA PRKCB PRKCG PRKCQ PRL PRLH PRLHR PRLR PROC PROCR PROK1 PROK2 PRTN3 PSMD14 PSMD6 PSME1 PSME2 PSME3 PSPN PTAFR PTGDR PTGDR2 PTGDS PTGER1 PTGER2 PTGER3 PTGER4 PTGFR PTGS2 PTH PTH1R PTH2 PTH2R PTHLH PTK2 PTK2B PTN PTPN11 PTPN6 PTPRC PTX3 PYY QRFP R3HDML RABEP1 RABEP2 RAC1 RAC2 RAC3 RAET1E RAET1G RAET1L RAF1 RARA RARB RARG RASGRP1 RASGRP3 RBP1 RBP2 RBP4 RBP5 RBP7 REG1A REG3G RELA RELB RETN RETNLB RFX5 RFXANK RFXAP RHOA RIGI RLN1 RLN2 RLN3 RNASE2 RNASE3 RNASE7 RNASEL ROBO1 ROBO2 ROBO3 RORA RORB RORC RSAD2 RXFP1 RXFP2 RXFP3 RXRA RXRB RXRG S100A1 S100A10 S100A11 S100A12 S100A13 S100A14 S100A16 S100A2 S100A3 S100A5 S100A6 S100A7 S100A7A S100A8 S100A9 S100B S100G S100P S100Z S1PR1 S1PR2 SAA1 SAA2 SBDS SCG2 SCGB3A1 SCT SCTR SDC1 SDC2 SDC3 SDC4 SECTM1 SEM1 SEMA3A SEMA3B SEMA3C SEMA3D SEMA3E SEMA3F SEMA3G SEMA4A SEMA4B SEMA4C SEMA4D SEMA4F SEMA4G SEMA5A SEMA5B SEMA6A SEMA6B SEMA6C SEMA6D SEMA7A SEMG1 SEMG2 SEPTIN2 SEPTIN7 SERPINA3 SERPIND1 SFTPA1 SFTPA2 SFTPD SH2D1A SH2D1B SH3BP2 SHC1 SHC2 SHC3 SHC4 SKIC2 SLC10A2 SLC11A1 SLC22A17 SLC29A3 SLC40A1 SLIT1 SLIT2 SLPI SLURP1 SOCS1 SOCS3 SOD1 SORT1 SOS1 SOS2 SP1 SPAG11A SPAG11B SPINK5 SPP1 SRC SST SSTR1 SSTR2 SSTR5 STAB2 STAT1 STAT3 STC1 STC2 STING1 SYK SYTL1 TAC1 TACR1 TAFA1 TAFA2 TAFA3 TAFA4 TAFA5 TANK TAP1 TAP2 TAPBP TAPBPL TBK1 TCF7L2 TCHHL1 TEC TEK TFR2 TFRC TG TGFA TGFB1 TGFB2 TGFB3 TGFBR1 TGFBR2 TGFBR3 THBS1 THPO THRA THRB TIE1 TINAGL1 TK2 TKFC TLR1 TLR2 TLR3 TLR4 TLR7 TLR8 TMPRSS6 TMSB10 TMSB15A TMSB15B TMSB4X TMSB4Y TNC TNF TNFAIP3 TNFRSF10A TNFRSF10B TNFRSF10C TNFRSF10D TNFRSF11A TNFRSF11B TNFRSF12A TNFRSF13B TNFRSF13C TNFRSF14 TNFRSF17 TNFRSF18 TNFRSF19 TNFRSF1A TNFRSF1B TNFRSF21 TNFRSF25 TNFRSF4 TNFRSF6B TNFRSF8 TNFRSF9 TNFSF10 TNFSF11 TNFSF12 TNFSF13 TNFSF13B TNFSF14 TNFSF15 TNFSF18 TNFSF4 TNFSF8 TNFSF9 TOR2A TPM2 TPT1 TRAF3 TRH TRHR TRIM22 TRIM27 TRIM5 TRPC4AP TSHB TSHR TSLP TUBB3 TXK TXLNA TYK2 TYMP TYROBP UBR1 UBXN1 UCN UCN2 UCN3 ULBP1 ULBP2 ULBP3 UMODL1 UNC93B1 UTS2 UTS2B VAV1 VAV2 VAV3 VCAM1 VDR VEGFA VEGFB VEGFC VEGFD VGF VIM VIP VIPR1 VIPR2 VTN WFDC2 WFIKKN1 WNT5A XCR1 ZAP70 ZC3HAV1 ZC3HAV1L ZYX

Column: 41467_2023_43283_MOESM3_ESM.xlsx-Sheet1-Unnamed_2
Caption: in the IFN-γ-independent proinflammatory activation of macrophages, we carried out high-content screening (HCS) of **1**  Supplementary Data 1
Genes (14): ADCYAP1R1 AGRP APOM ENDOU ESM1 HCK LHB NGF NMBR PLCG1 SEPTIN2 SPINK5 TMSB10 TXLNA

Column: 41467_2023_43283_MOESM3_ESM.xlsx-Sheet1-Unnamed_3
Caption: in the IFN-γ-independent proinflammatory activation of macrophages, we carried out high-content screening (HCS) of **1**  Supplementary Data 1
Genes (19): AMELX APLNR APOBEC3F BMP8A BMP8B EED GDF15 ISG20 NDRG1 OBP2A PDGFRL PLAU PPIA PTK2B RBP5 RNASEL S100Z TMPRSS6 WFDC2

Column: 41467_2023_43283_MOESM3_ESM.xlsx-Sheet1-Unnamed_5
Caption: in the IFN-γ-independent proinflammatory activation of macrophages, we carried out high-content screening (HCS) of **1**  Supplementary Data 1
Genes (8): CETP DEFB119 GAL KITLG NOX5 PRDX2 SFTPD SPAG11A
